Paper: PMC12269706
Source: Rummagene, which extracts columns of genes from supplementary tables. Genes are given as human symbols even where the study used another organism, and not in the table's order.

Column: IFSO_11_2528490.nxml-Table_5-Gene
Genes (13): ACTL6B CUX2 EHMT1 FOXG1 KDM5C KMT2E MBD5 MECP2 MEF2C NACC1 NEUROD2 SETD1B SMC1A
